Paper: PMC5391076
Source: Rummagene, which extracts columns of genes from supplementary tables. Genes are given as human symbols even where the study used another organism, and not in the table's order.

Column: pone.0175670.s003.docx-0-Gene; pone.0175670.s007.docx-0-Gene
Caption: Assays were designed with the Roche Universal Probe Library (Roche, Basel, Switzerland) (**S2 Table**)  Primers and probes from Roche Universal Probe Library for RQ-PCR design.*Reverse complementary primers. **Probe numbers according to the Roche Universal Probe Library.(DOCX)  Click here for additional data file
Genes (15): LEF1, CCR7, LTB, BCLAF1, PRF1, CD28, SOX4, XIAP, CASP1, ID3, CX3CR1, KLF4, CFLAR, IFNG, FAS

Column: pone.0175670.s005.docx-0-Gene_symbol
Caption: cells vs. the best correlating subset, the TemRA TCRγδ+ T cells, are depicted in **S4 Table**  Top up- and down-regulated genes after supervised analysis.Top 25 up- and down-regulated genes after supervised analysis on significance level of ANOVA p<0.05. *The adjusted p-value is after Benjamini-Hochberg correction for multiple testing. **The Fold Change is based on probe set intensity in LGL cases versus healthy control after normalization and statistical and multiple testing.(DOCX)  Click here for additional data file
Genes (50): CCR7, SNTB2, MAN1A1, IFIT3, RCAN3, TGFBI, SKA2, MAL, DYNLL1, G3BP1, ERMP1, SERPINB6, SOX4, PLBD1, PEX3, PRR5L, SCML1, PCMT1, ALOX5, PRF1, ARFIP1, IRS2, FCN1, GTF2H5, MAFB, CTBP2, HS3ST3B1, NELL2, S100A9, CSTA, VCAN, GPR183, RASGEF1A, TOMM5, S100A8, ETNK1, LYZ, ZNF260, CD226, ST8SIA4, CLEC7A, ELOVL6, AIF1, CPVL, G0S2, KATNBL1, LTB, CX3CR1, CD36, ENPP5
